Paper: PMC13798454
Gene lists read by software from the paper's tables and supplementary files (Rummagene). Names were converted to human gene symbols, whatever the organism studied; row order is not kept.

Column: v1.xml--Antibody
Genes (5): ERG CD68 CD34 GFAP MAP2

Column: 13046_2026_3816_MOESM1_ESM.docx-1-Gen
Genes (11): MDM4 AKT1 EGFR TP53 PTEN PIK3R1 PIK3CA PDGFRA TERT MDM2 KIT
